Paper: PMC11536010
Gene lists read by software from the paper's tables and supplementary files (Rummagene). Names were converted to human gene symbols, whatever the organism studied; row order is not kept.

Column: mmc1.xlsx-GSE16561_DEGs-Unnamed_0
Genes (160): ABCA1 ABHD5 ACOX1 ACSL1 ALDH1A1 ANKRD22 ANXA3 APOBEC3A APRT ARG1 ATP6V0E2 BANF1 BAZ2B BCAS4 BCL11B BIN1 BNIP3L C12orf57 C5AR1 CA4 CAVIN2 CCR7 CD163 CD19 CD2 CD247 CD3D CD6 CD79A CD79B CD8A CDC14B CEACAM8 CKAP4 CLC CLEC4D CORO1C CPD CRISPLD2 CTSS CTSZ CUTA CXCR5 CYP1B1 DEFA4 DNAJC30 DOCK8 DPYD DSC2 DYRK2 DYSF ECHDC2 ECHDC3 EEF1G EIF2AK2 EIF3F EVL FAR2 FCGR3A FCGR3B FCMR FCRLA FLT3LG FOLR3 FPR2 GIMAP5 GNLY GOLGA8B GPAT3 GRAP GZMK H2BC21 H4C3 HAL HIF1A HK2 HLA-DQB1 HMGB2 ICAM2 ID3 IL1R2 IL2RB IL32 IL7R IQGAP1 IRAK3 IRS2 ITK ITPR3 KCNJ15 KIF1B KLHL2 KLRB1 LAMP2 LEF1 LIME1 LRRK2 LY9 LY96 MAL MANSC1 MARCKS MATK MCEMP1 MEGF9 MFGE8 MGAM MME MMP9 MT1X NEDD9 NELL2 NFIL3 NKG7 NOP53 OCIAD2 OLFM4 ORM1 PADI4 PASK PCED1B PDK4 PLEKHA1 PLXDC2 PPP4R1 PRKAR1A PTPRCAP PYGL RAB33B RBP7 REPS2 RGCC RGS2 RPL13A RPS4X RSAD2 S100A12 SAP30 SKAP2 SLC22A4 SLC2A11 SNAP23 SNRPF SNURF SNX10 SP3 SPOCK2 ST8SIA4 SVIL TAOK1 TDP2 TLE5 TMEM204 TNFRSF25 TNFSF10 TPST1 VASP VCAN VEGFB VPREB3
